Gene lists read by software from the paper's tables and supplementary files (Rummagene). Names were converted to human gene symbols, whatever the organism studied; row order is not kept.

Genes (17): SYK, CA4, CA12, CA7, CA14, CSNK2A1, CA1, CA6, PRKCB, CA5A, CA3, CA2, PRKCA, CA5B, CA9, PRKACA, SQLE
Column: jcav10p3303.nxml--Gene_Name
Caption: antioxidant, antiproliferative and anticancer effects, but the exact mechanism was still being investigated. Figure **1**  The direct target of ellagic acid from Drugbank databaseCA1CA2CA3CA4CA5ACA5BCA6CA7CA9CA12CA14CSNK2A1PRKACAPRKCAPRKCBSYKSQLE

Paper: PMC6603400
